Paper: PMC6211650
Source: Rummagene, which extracts columns of genes from supplementary tables. Genes are given as human symbols even where the study used another organism, and not in the table's order.

Column: supp_gr.231506.117_Supplemental_Material.docx-1-Gene
Caption: Supplemental Material
Genes (17): CNIH4, ESYT2, GHITM, HNRNPH3, LAMP2, MFSD1, MLX, MYO1B, PAICS, PERP, PEX19, PGK1, PRDX1, PRDX6, SNRPD1, UBE2N, YME1L1
